Source: Rummagene, which extracts columns of genes from supplementary tables. Genes are given as human symbols even where the study used another organism, and not in the table's order.

Genes (8): SLC3A2 SLC7A11 NCKAP1 NUBPL GYS1 NDUFA11 NDUFS1 LRPPRC
Column: 41598_2024_54115_MOESM2_ESM.xlsx-Table_S2-Disulfidptosis

Genes (194): CTSV MELK H2AC25 NT5DC2 CDCA7 PROM1 CDCA8 DNER SKA1 FOSB CRYGS SPHK1 CCNE1 LAPTM4B RAD51AP1 NMB GCNT3 TTC36 TOP2A LPCAT1 ENO2 INHA FABP5 COL9A2 BUB1 NNMT MAP3K21 KIRREL2 TTK KIF2C CLIC3 CENPF ITGB4 MAGEC2 TUBB2B MEP1A NCAPG PDX1 MATN3 PRAME PKM PNMA3 CSAG1 PLK1 CEP55 SLC25A47 EXO1 SLC29A4 IGF2BP1 PLAC9 NCEH1 CPA2 FDCSP PKIB SLC2A1 ECT2 PBK KRT80 CCNB1 MAGEA12 ZBTB12 SPC25 COL2A1 SLC16A3 CDC20 PNCK ENPP3 MISP UBE2C S100A9 HJURP RACGAP1 PEG10 MYBL2 TPX2 TRIM71 NEURL3 MAGEA6 CD7 FOXJ1 RBP2 KIF11 DLGAP5 PFKP SERPINE2 FBLN2 MAGEA3 DEPDC1B DUSP9 FOXM1 FITM1 AFP DKK1 RBPJL GTSE1 PAGE2B AQP8 TTC39A LARGE2 C12orf75 ANO9 PDIA2 AURKB CRHBP CDK1 NDC80 MELTF ERP27 KIFC1 CCNB2 PTGES FBLL1 IMPDH1 CRTAC1 DBN1 IGSF1 FCN2 NRCAM PLBD1 MAPK13 CENPA GNG4 TPBG CA9 DNASE1L3 PZP KIF20A TRIM45 WNK2 PRR11 PITX1 SLC7A10 COX7A1 PKP3 ARID3A KIF4A C11orf96 PRTFDC1 CDCA3 CFHR3 ACTL8 NEK2 NUF2 ITPR3 KIF23 CDCA7L PLEKHB1 FABP4 IGSF3 BIRC5 HSPA6 CHGA PAFAH1B3 HBA2 ORC1 FAM133A MCM2 SLC6A6 HK2 SAA1 SLC1A5 TTLL4 RHOV CTAG2 CTNND2 GINS1 CDKN3 G6PD HHIPL2 BEX2 NDRG1 SNORC EGLN3 SAA2 NFE2L3 STEAP4 NCAPH ANLN TRIP13 UAP1L1 HAMP PYCR1 SCRN1 MEX3A POF1B IL4I1 FCN3 DRD4 KIF18B TUBA3C PFN2 BUB1B SPDYC TMIE
Column: 41598_2024_54115_MOESM2_ESM.xlsx-Table_S4-gene

Paper: PMC10883983
